Gene lists read by software from the paper's tables and supplementary files (Rummagene). Names were converted to human gene symbols, whatever the organism studied; row order is not kept.

Genes (703): CREB3, BTG2, CLDN12, LCE2A, SH3PXD2A, ATP10A, NEDD4L, FGF1, BBS9, PSG3, SGCZ, PCDHB10, RHBDF2, MICAL2, TMEM154, VAT1, SGIP1, SH3RF1, INHBB, IL32, BAX, F3, CPEB4, LRRN3, CAP2, ENC1, COL11A1, SLC22A5, SCUBE3, ZNFX1, CDK6, DNAJB4, GALNT10, H2BC12, FABP3, HDAC9, TCTA, SPOCK1, DGKA, SAT1, MYO6, SEMA3C, SH3TC2, GCNT2, SAMD9L, GSTO1, LRRFIP1, SLC17A5, SIPA1L3, RHOQ, HHAT, SRGN, OPTN, PMAIP1, OPHN1, SLC30A4, ATP13A2, RNF144B, SLC39A6, MMP2, EDIL3, PDHB, TAF13, NAPB, MACF1, CCIN, NADSYN1, GAS6, DOK1, XDH, DNAJB9, RPS6KC1, WDR26, PORCN, TPRG1L, FOXC1, SHOX2, EPHA2, YPEL2, MDM2, OSTM1, TSPYL6, ANO10, PCBP4, SHC3, NETO1, DNAJC28, TFAP2A, BBS2, NFKBIZ, PITPNM3, FBLIM1, CNTN3, PDCD4, TUBB2A, GRAMD1B, USP53, ASCC3, P4HA1, OGFRL1, PGM3, CHRNA1, PTPN13, LTBP1, MAN1B1, TSPAN14, ICAM5, TCP11L1, PLK3, FHOD3, BAIAP2L1, SLC12A4, NPAS2, MR1, STARD4, FAP, ICAM4, PGM5, ARHGAP10, SLC67A1, KCNK6, AGRN, MTSS1, ERLEC1, CTSZ, GGCX, CADM3, CCND1, CFLAR, SPRED1, WDR41, ZNF654, SCN8A, REEP2, DYNLT3, LAMB2, RASGRP1, RASGRP3, PCDHB14, MCFD2, ANKRD42, LCE2C, C5AR1, SLC22A4, RAB11FIP5, SH3BGRL2, PCDHB8, MXD1, LHCGR, CTAGE1, PCDHB15, FLT1, KRTAP4-2, PPP2R5B, TLCD5, SLC35B3, MSRB3, ETV5, NIPAL2, NEGR1, ATP11A, AHNAK2, TOB1, TM6SF2, SLC31A2, TIAM1, CPEB2, SERPINE1, P4HA2, CTSO, RANBP17, FAM43A, EPHX4, PSTPIP2, FAM174A, EPS8L2, LPCAT2, GRINA, SGK1, TMEM200A, CYLD, IGF2R, SLC9A7, MICA, BACH1, RAI14, EXPH5, STX6, LRP10, MAFF, BAALC, SHANK1, TMEM9B, KCTD16, GRIK2, GPC1, PCDHB13, BTBD3, IKBIP, CENPT, RAB5A, IL6, MAST4, EDN1, SATB2, AIG1, C7, GPR155, DNAJC6, NEO1, ARHGAP26, SERPINA9, HCFC2, CASS4, CHPF, TRAK2, ASAP2, ZNF805, HINT3, MAMDC2, RGS9, FAS, NOTCH3, SERINC3, TIMP3, NKX2-6, GARRE1, EGR2, BCL2L1, LAMC1, STK10, HEATR5A, DUSP8, DHRS7, HSD17B14, SVIL, SLC25A20, ZNF432, GATA3, FGD4, QPCT, CCN1, TTC3, CLN8, MCTP2, PPP1R3C, MFAP5, FAR2, CMIP, CPPED1, EDEM3, FNDC4, KCTD11, KCNH1, INA, NCF2, DGKI, KRTAP4-4, ITGB5, ATP6AP2, ULBP1, PCYT1A, TMEM117, PLAT, TMEM132A, LPXN, PLCB4, ELFN1, WNT5A, FBN2, FRS2, IDS, GPR176, IGFBP7, RIGI, LIPH, NAALADL2, MXRA5, NLGN1, PRDX6, CD9, PAG1, NOX4, TG, VGLL3, LAMP2, GSTM3, SLC33A1, KLHL7, COL6A1, SLC39A13, TNFSF18, OSBPL3, ABCB1, ATP6V0A1, B4GALNT1, KCTD4, ZFC3H1, TM6SF1, PLOD2, MOGS, TPM1, MPZL1, GADD45A, SLC35F5, CLDN1, ACYP2, FRY, PDLIM4, TMEM167A, RRM2B, RNF150, KLHL5, VAMP2, NRG1, NAV1, SESN1, CD46, PCDHB7, ERP44, ZNF264, EPRS1, SLC41A2, HSPA4L, NIPAL3, RBM24, OSR2, ANGPTL4, HECW1, STXBP6, ETHE1, TMEM156, ZC3HAV1L, ATP9A, CFL2, ZNF841, ADAM19, BHLHE40, RAPH1, SYNGR2, DNASE1L1, NCOA3, ARHGAP5, FBN1, COPZ2, KCNN2, TNFRSF9, RIN2, TSPAN13, ZMAT3, LOX, UBL3, SLC20A2, CTBS, PLA2G4C, ELAPOR1, EDA2R, PRDM1, FMOD, COBLL1, CYBA, NFAT5, C2CD2, TRAF4, HCN2, TRAK1, SIL1, ZNF699, LCE2B, RFTN2, SH3GLB1, DOCK9, KLHL36, DDR2, SPATA18, PCDHB9, CDYL2, SCD5, OTUB2, TRAF1, NCOA7, DSP, STIM1, PPM1K, SESN2, PURA, ZSWIM4, CAMTA2, ITPRIPL2, GBE1, HEXB, PPFIBP2, SERINC2, TMEM131, NFKB2, TRPC4, POLD4, TNFRSF10B, CDH13, ADD3, ANKRA2, PLEKHF2, LRRC2, PDCD1LG2, CITED2, LYSMD3, TBC1D2, CDKN1A, ARSK, SQLE, NHERF2, SMURF2, PHLDA2, IFI6, DRP2, IDUA, ARHGAP31, SFXN3, GSN, CXCL10, CHIC2, CD63, TNIP1, TBC1D4, PTGIR, GDF6, SLC9A1, CST3, IFIT3, TMEM217, SLC36A1, COL8A1, PLXNA3, ADAMTSL5, NPDC1, SLC7A5, CMBL, LAMC2, GFPT1, ADAMTS12, NLRP10, SETD7, FRMD6, CYB5R1, RGS5, SERTAD4, LIMK2, CLTB, CFH, ASAH1, GYG1, COG5, ZDHHC5, SEMA6A, UFM1, SP100, UCHL1, LOXL3, TP53INP1, EVI5, CALCOCO1, CYFIP2, WNT16, CLDN16, QPRT, GLT6D1, DMPK, CNNM1, DUSP3, IRAK2, HECW2, FAM151B, MFSD1, L1CAM, ZBTB46, CHST11, SLC33A2, SEC14L1, NDEL1, MRAS, SEMA6D, PCDHB11, PARP8, TBC1D8B, NFKBIE, NEK10, FSTL3, GOPC, DAP, SLC1A1, TDG, STX4, WIPI1, STX3, SGMS2, MAN2A1, TLR6, CMPK1, RDH10, MMP17, EBI3, TFEB, MGLL, PEA15, EBF3, PTX3, PSG2, IRAK4, SERPINE2, KDELR3, CCND2, VEPH1, ZDHHC24, CYBRD1, PHLDA3, PTGFR, ZFHX2, ZNF583, CCDC81, KCNG1, CALD1, INPP5A, STX12, COQ10B, TAC3, GOLGB1, NEXN, ANKH, FNIP2, PSG1, PLEKHA1, EFNB2, LNPEP, TNFRSF10D, TUBB2B, HIVEP2, TRPV2, LY96, NTM, TRPM4, CCL2, TRPC1, ARRDC1, SAMD4A, HIVEP1, NDUFA1, PCDHB16, TEX2, LUZP1, FOXE1, SRPX2, JAZF1, RASA2, RELB, FZD6, GBP3, ACTR10, THY1, CHAC1, ECM1, WNT5B, PIK3IP1, TGM2, TRIML2, TMEM150A, BTRC, SGTB, SLC46A3, DUSP14, CD82, SYT1, H6PD, PDLIM5, TMEM106A, IL1A, ACTBL2, PRDX5, FCGRT, ERAP2, PKD2, GCNT4, HLA-F, DNAI3, LRRC17, CSGALNACT2, SPTAN1, RSPH3, KIRREL3, LAMA1, CD109, RHOC, NRBP2, NFKB1, BTN2A2, IGDCC4, TNFAIP1, TOX2, ANXA4, GIPC1, HM13, PLAAT3, MGAT5, SERPINB8, SLC16A12, TNFSF4, CHST7, ANKRD44, CNIH3, PLA2G15, BLOC1S2, ITGAV, CLN5, ABCA2, SPARC, FADS3, FBXL2, TMEM130, PIK3C3, RIOK3, DUSP6, BLZF1, GK5, ANKRD1, MLLT11, GPR137B, TRIM55, CDKN2B, SSTR1, ERRFI1, FMN1, TNFAIP3, GYS1, BANK1, SLC16A4, NDFIP2, OR5B21, BLCAP, CNST, PREPL, TPBG, DRAM1, RPS27L, FNDC3B, IFI30, FCHSD2, DMD, LMO7, TRIM22, ITPR2, RIT1, HK2, REN, EXTL1, NEDD9, BIRC3, B2M, SLC2A14, RECK, NFE2L3, ABL2, UNC13B, CYP2U1, GDF15, SLC2A13, SLFN12, ANGPT1, CTSK, PPFIBP1, KIT, CACNA2D1, LGR4, GALNT5, OSTC, CDC42EP3, NBEAL1, SEMA5A, CTHRC1, OR2L2, MFAP2, SAMD12, ZNF622, GPR108, NTF3, CFAP251, SHROOM3, CCN2, MFAP3, IFI27L2, LOXL4, APBB2, ETNK2, MINK1, BPGM, PAMR1, PRNP, TSPAN9, TGFBR2, COG6, RFTN1, ANO6, CERCAM, GDPD1, NMNAT2
Column: aging-11-101921-s005.xlsx-GSE59861_3h_EMTAB2086-X1_sets_EMTAB2086_70_vs_30; aging-11-101921-s005.xlsx-GSE59861_6h_EMTAB2086-X1_sets_EMTAB2086_70_vs_30; aging-11-101921-s005.xlsx-GSE59861_12h_EMTAB2086-X1_sets_EMTAB2086_70_vs_30; aging-11-101921-s005.xlsx-GSE59861_24h_EMTAB2086-X1_sets_EMTAB2086_70_vs_30
Caption: According to our GO analysis [39] (**Table S5**)

Genes (1670): RAB33B, GPR155, CD14, FRY, ARSG, ST3GAL5, PEBP4, AMIGO1, YPEL3, KCNH4, MAP4K3, CNTN1, CLSTN2, RGL3, PNRC1, PAQR7, KRTAP5-7, HES4, NLRP10, CDKL4, CCDC69, GCC2, KRT15, COL25A1, PLXNA2, WDR26, ROGDI, UQCR11, SNTA1, PPP4R4, SLC5A3, EDN1, BMP6, INF2, IFNGR2, POLH, FAM3C, OR1F1, LOXL4, GADD45A, SERINC1, CCND2, EFHD1, ATP9A, RGS9, ANO10, MYL12A, RSPH3, TANC1, PTPRB, MAPK3, CCDC80, LAMA1, CASS4, PCDHB5, CSGALNACT1, RCOR3, C7, CMKLR1, ZNF610, CERCAM, BACH1, KLF8, PRLH, FBXO9, SERPINB8, KCTD4, PLEKHA1, MOAP1, FZD6, NOX4, SLC26A1, CLTCL1, TERF2IP, ADCY6, NIBAN2, LILRA5, FLNB, PIGZ, GFOD1, SIL1, SCAMP5, XDH, TRIML2, TMED3, FABP3, MT1X, ITGA11, IL10RB, MYO1D, UACA, XRCC4, RRM2B, KRTAP4-4, ADAM19, MAPRE2, HEATR5B, TNS1, PRICKLE1, AKAP6, CALCOCO1, FAM107A, OPRL1, SYT16, IGFBP7, DHRS7B, SP100, ZBTB47, TMEM134, NCOA3, ZDHHC9, RIGI, KCNK6, SLC2A10, NMNAT2, SERINC2, SERPINA3, SERPINE2, ANKRD52, YIPF5, CD109, ZDHHC24, ARHGAP31, NLRX1, NUDT18, SLC6A18, CYS1, PSG3, STING1, TAB3, HBEGF, ITM2B, COL4A6, PFKFB3, GDPD1, OR51M1, EVI5L, TGM2, SLC25A4, DRP2, BTG2, MAB21L1, FBXW4, GDNF, PKP2, F2RL1, RNASET2, MAP6, CLTB, STK17A, SLC47A1, ABCA12, PDCD4, PGC, HES3, B3GAT2, ZNF582, GADD45B, LIPH, TPM1, GRB2, MCOLN1, DACT1, GABARAPL1, CAPN6, ARHGAP24, SLC24A4, ADAM12, SLC2A14, LCN1, ACVR2A, KCNQ3, DKK3, ERRFI1, CCDC50, NIPSNAP3A, PLEKHB2, KCNJ10, TRPM4, DNAH1, TFEB, TSPAN11, PCDHB13, PAWR, GPR52, ITGB5, PDCD1LG2, STARD4, TM2D2, TSPAN9, TM2D1, MFGE8, SORT1, FAM8A1, SLC4A11, AFAP1, SLC38A7, PACS1, BLCAP, ATP6AP2, SRPX, KCNJ2, TMCC1, NCOA7, TNFRSF10B, PTPRK, NFAT5, ZFTRAF1, GLTP, WNT5A, ZFHX2, PHACTR2, RIN2, NUDT22, CES4A, CACNA2D1, FKBP1A, PCDHB9, IFNGR1, TNFAIP1, NCF2, GRAMD1B, RNF152, DCUN1D3, COQ10B, SCD5, CTBS, ALKBH6, ITGA3, TNFRSF13B, RPL3L, VLDLR, PIGV, TSPYL2, BHLHE40, CSPG5, PALMD, RECK, LPXN, ABCA7, SLC19A2, MMP10, MOGS, SLC35A3, STK10, NPPB, KIAA1191, UBE2B, PCYT1A, KRTAP5-8, PTHLH, MUC20, DUSP3, MARK4, POMT1, SERTAD4, SLC4A5, TM7SF3, NAP1L3, IRS2, REEP3, KRT18, UBE2H, HGSNAT, ZFHX3, MAML3, TXNDC17, SLC25A45, PCDHB12, SGMS2, SYTL5, PSG2, GIPC1, FN3K, SYNGR2, GLB1, TRPC1, ZNF528, ITGBL1, IGFBP3, DNAJB9, DDR2, SLC36A1, CHMP4C, CENPT, SYT17, TMCO1, PNPLA2, HSD3B7, MAP3K13, TMEM63A, IL1RAP, QPCTL, WDR45, SLC41A2, KLC1, TMEM106A, ATRNL1, KCNMB4, GBA1, OR1Q1, CDH22, RRAS, HDAC9, HLA-DPA1, FAT1, NRG1, RAB11FIP5, LYPD2, HCST, SLC22A5, DPP7, NAV1, SH3BGRL, OR5P2, PLBD2, FBXL16, SPINT2, FCHSD1, PDE8B, ANKS1B, ADAMTSL5, ATP13A2, MXI1, CYP2S1, RAB6B, RGS4, NPPC, SLC26A2, LIMCH1, RAB3A, COBLL1, MMP3, KLF11, HAGH, HECW1, B3GAT3, ACTBL2, EFEMP2, DNAJC6, ABCA3, TNFSF9, MRS2, KCTD9, LDAF1, BANK1, TRAF6, TFAP2A, GDF11, KCTD11, FGF11, CRNN, TMEM217, UTS2R, ZNFX1, TMEM154, LTBP1, FILIP1L, GJB2, SRGN, ABCA4, TRIM22, SPATA22, GALNT10, CHRDL2, MRAS, TNFSF15, MCFD2, CD55, MRGPRX1, WNK1, MGLL, SCN8A, ORAI3, ROMO1, TRPV2, DYSF, CCDC81, SERINC5, ZNF175, ADAMTS13, TUFT1, MMP12, ISG15, TXNDC11, DNAJC1, RBMS1, SYPL2, ADAM23, EXTL1, ABCA2, ZFP28, ANKH, SORCS2, SHB, NEO1, PHLDA3, SLC6A4, ATRN, SLC25A20, MAPK8IP3, LMLN, A2M, CHPF, BTRC, TUBG2, CNIH3, EXPH5, TRPC4, MUC1, CADM3, TMEM86A, LCE2A, GAS2L2, WNT5B, PLK3, PHKA1, LRRN3, PAPPA2, NUMB, ZNF391, MRGPRX3, DAG1, CFAP251, SLC22A13, TMEM63B, DNAJB4, SDF2, HTR1E, DMD, NAAA, HCN3, ARSK, WSB1, COL2A1, CRYL1, EME2, REEP6, PEA15, PCYOX1, ZNF219, DDA1, OR5P3, SLC6A6, FBXO2, P4HA2, GDF6, ADAM32, DSP, MAPK11, ETNK2, PTGFRN, TMEM127, PPP1R14A, RBP5, DYRK1B, PDK4, GHR, UBL3, GALR2, CDH13, SERPINA11, GNPTAB, FAR2, OSTC, RPRM, PLXNB3, ZPLD1, TOR1B, LAMB1, MYO6, OSM, RNF141, CAMP, CALCA, NXF3, TEX264, APLP1, TSGA10, FGD4, UNC119, TCP11L1, CERT1, RHOQ, ZDBF2, ADRB2, FRMD6, RAP1GAP2, NPR2, TMOD2, ADAMTS12, LRP12, ZDHHC1, MSRB3, ATP6V0A4, STS, FGF2, SLC39A8, CFLAR, SEZ6L2, RAPGEF2, KIAA0319L, ATL1, MFAP5, TK2, SLC35F3, CDIPT, ARHGDIB, CPNE3, CACNG6, ABTB2, CRIP2, SLC35F5, KCNH6, OR1N2, KIFC2, CLPTM1L, SH3BGRL2, PORCN, SSC5D, TLCD5, SRD5A3, NPAS1, HDAC11, TRPS1, SETD7, ARRDC1, TARS3, GALNT5, TSPYL1, BLOC1S2, LDOC1, MCTP2, ACER2, NTNG2, MLKL, TBC1D2B, KLHL24, POLD4, SERPINI1, GARIN1B, HM13, TMEM131, SLC16A2, MAP3K10, PLXNA1, CLN5, COL4A5, PARD6G, NPDC1, LGR4, ZNF517, CDH1, DNAI4, GATA3, CFAP263, ITGB6, FAM167A, DYNC2I1, APBB2, TEX2, PRKAB2, CHIC2, SAMD9L, CYBA, EFNA5, ENPP4, GCKR, PAPSS2, SERPINE1, RNF170, SH3TC2, PACS2, SHC4, DGKI, TAGLN, TPCN1, PMEPA1, CES2, EPB41L1, NEURL3, PI16, CCDC90B, NTM, OR51E1, PDGFB, HCCS, ATP10A, PPP1R16A, FKBP9, ASAP2, QPCT, HSPB6, UNC93B1, SASH1, AK4, RORA, PCSK7, TSC22D1, EDIL3, TAL2, LAMC1, PIK3IP1, KIF1C, LEP, CST5, COG6, JUP, VCPIP1, XYLT2, HHIP, UBE2W, NXPH3, PSG1, GPR157, PHEX, SLC25A23, CCN1, BPGM, SLC10A3, GDI1, CST2, SH3RF1, SCN2A, TTC23L, PCDHB6, SLC1A7, RASA2, NUAK1, TLL2, TNFSF18, LIMS2, ABAT, TMEM232, CD58, USP35, GABRD, OPRD1, RAB11A, RWDD2A, CLIC4, P4HB, RHBDF2, ISCU, TOM1L2, PCDHA13, ANKRD29, FPR3, SERPINB7, ICAM4, HHAT, NEGR1, SLC20A1, PERP, DHRS7, KATNAL1, UNC13A, SH3GLB1, GDE1, PHLDB3, TBC1D17, ZDHHC23, IGF1R, PLCE1, FAM50B, CLIC3, HIVEP1, GLS, PCDHB16, ZP1, BBS2, SRPX2, SLC67A1, NHERF2, RASGRP1, KCNAB2, PRDM1, RIMS1, SCG5, NADSYN1, L1CAM, CATSPERG, GCNT2, PGAP6, PCDHA7, GFPT1, PLAAT3, PTPRE, B4GALT1, KDELR3, TRAK1, AFF1, GPR137, EPHA8, HERPUD1, VGLL3, GASK1B, PSG11, SLC2A9, IVL, GAMT, PCDHB2, ELFN1, CDH10, NALCN, PCDHB15, PDE1C, SCOC, KLHL30, CD59, SATB1, LMF1, NDUFC1, SERINC3, CRTAC1, CST3, LIN7B, SLC43A2, NIPAL3, SCUBE3, MAPRE3, SLC10A6, ZP2, KCNH1, DRAM1, TGFBR2, SHBG, SCAMP1, CMTM4, NFE2L1, NCKAP5L, ZNF432, TMED4, ARSD, GRN, NDST1, ABLIM3, GDPD5, MACF1, BMP2, PRKCH, THY1, NDUFA1, KLF14, ASB16, SMOC1, RNF11, TIMP3, OR1D2, MVP, ULBP1, ANKRD37, ALDH5A1, ANKRD44, ISM2, SHANK1, CCL2, MYCT1, RAB26, SLC31A2, TRAM1, CDC42BPB, RGS5, ATP6V1G1, VNN1, ADHFE1, SLC16A3, ACER1, MAN2A1, PPIC, MAFF, KCTD16, FHL2, MSI2, GSTO1, REEP2, IFI6, ZMAT3, PSCA, CXCR4, CAP2, TPRG1L, SLC1A1, BCAS3, TMEM102, CCDC68, EHF, ARHGAP26, GLRX, NIPAL1, ZBTB46, TSPAN14, MTNR1B, NOSTRIN, ZNF425, PMAIP1, ELAPOR1, MORC4, SNX24, LIPG, TBCEL, COX7A1, SCIN, EXD2, KISS1, RNF150, GYS1, VDAC2, COPZ2, DUSP1, GAA, PRDX5, TDRKH, AIG1, PGM2L1, ARMCX3, FNDC3B, CDKL3, MANBA, GAS6, TMEM181, SHOX2, POU2F2, SEC14L1, CCL28, FSTL3, FOXA1, ZFAND2A, TMEM165, CPPED1, LIMK2, TAF13, DAGLB, KCNK12, CHST11, COL11A1, CYP2E1, NT5DC1, CRAT, PLCB4, PTGS2, RHOJ, PTPN13, MYO1E, GPLD1, TAOK2, TAPBP, NAALADL2, HIPK3, BTBD9, SPATA18, CMBL, TMEM179B, EIF4EBP2, ANGPT1, LINGO3, CTSO, PCBD1, TUBA4A, SLC22A4, RNF24, IER3, ETHE1, STX4, FBN2, PRPS1, PON2, MGP, CREB3, SLC20A2, SLC2A6, SOHLH1, MPZL1, OPTN, CST1, TTC9, TBC1D8B, GBE1, RAB5A, ZNF583, SLC15A4, SLC2A13, F2RL2, RNF14, KCNC4, COL5A1, NBEAL1, EPB42, PSD4, FAM162A, P4HA1, RETSAT, KDM4B, PCDHA3, AMPD1, MYOZ2, GARIN1A, IGF2R, LMBRD2, OR1J4, SLC12A4, ANK1, CD63, SPOCK1, RPS27L, ABCD1, PDLIM5, FKBP8, HIVEP2, MAPK12, LNPEP, SEMA6A, PGRMC1, ZNF622, FAM151B, LCE2C, DIXDC1, ANTXR1, TPBG, MOG, LYSMD3, TMEM9B, DENND2C, EEF1A2, ARHGAP29, SEC14L2, PPP1R13L, CBLN3, PYGL, PCDHB10, DRC12, USP53, SH3BP5L, COL8A1, KLF7, KIF5A, OPHN1, YPEL2, NOXA1, DPH3, SEMA6D, LAMP2, CD46, ALS2CL, DCTN1, MBOAT7, PRRG1, INTU, STXBP1, MDM2, EVI5, SLURP1, MFSD1, AMIGO2, LATS2, NKX3-1, PTGFR, HAPLN1, FMN1, ITFG1, ICAM5, RBMS2, PAM, IDUA, SIPA1L1, KIT, PLOD1, CHRNA1, TNFRSF10A, AHNAK2, SGK1, MEGF6, F3, NOX1, HOXB5, WIPI2, HECW2, FHDC1, DCTN6, PPP1R3C, RCAN1, ATP6V0E1, GK5, PLAT, TMEM187, PPP1R2, BMP1, PPP2R5B, TMEM156, THAP8, ADAMTSL4, RNF181, SPRYD3, SAMD9, ORMDL3, SEMA3C, CXADR, NIBAN3, SLC30A4, TGFB2, PROK2, SPAG4, OSTM1, PURA, DNAJB6, TMC6, SGSH, CELF2, CDKN2B, ASCC3, MPP4, CAMK1D, OVCH2, PICALM, PBXIP1, ZBTB4, XYLT1, FAM43A, TMEM129, GOLGB1, ZC3H12B, RNF144B, OGFRL1, RFTN1, SAMD3, C3, ADCK2, FIBIN, TMEM200A, CHST2, TRAK2, LUZP1, PAG1, QPRT, VKORC1, IL32, SLC17A5, PRDX6, H6PD, VAT1, REN, EDA2R, H1-6, CD9, PRNP, GCNT4, THBS2, YPEL5, LRRC1, PLSCR4, FADS3, SLC9A7, RAPGEF3, ATP6AP1, ATP2B4, TCEAL4, FOXJ1, IQSEC3, ZBTB7B, RUSC2, WIPI1, STIM1, TMEM120A, ABCB1, DOK1, STK38L, PCDH1, INSC, SPATA20, PIK3C3, OR1L8, CPE, CPEB4, NFE2L3, TPD52L2, INSIG2, FLT1, GNPTG, KIF26B, GPR35, BTBD1, CSF2, JKAMP, CDK6, TOR1AIP2, NIPAL2, SLC7A5, ATG4A, ATP6V1E1, AQP4, TBC1D19, PPM1K, TPD52L1, ARSA, GATA6, NAP1L5, CMPK1, FANK1, DCLK1, CD151, TACC1, WLS, CSGALNACT2, PRSS23, SAMD4A, PAMR1, MMP9, GUK1, PPP3CC, SLC27A4, MFAP2, TM6SF2, RTN1, PCDHA10, HTR1D, ARHGEF4, ADRA2C, HAGHL, STX12, SHC3, SLC39A6, TNIP1, B4GALNT1, OPCML, SLC38A9, SRPK3, MXRA5, ITPR2, FOXE1, DMPK, DGAT2, CAPNS2, ANKRD42, RBM24, VN1R1, TMBIM1, PDZD7, FBN1, PCDHB11, FUCA1, SLC22A15, LYN, HSD17B14, IFI27L2, HLA-DPB1, ABL2, PCMTD1, OR5B21, TBC1D2, H2BC21, SYTL3, NOG, GDF15, ATOX1, ANXA6, PCDHA4, SERPINA1, TTC36, AREG, DHRS1, PLXND1, PIK3AP1, ERP44, B3GNT9, CITED2, SLC33A1, UCHL1, GPR151, CXCL10, GLIPR1, STXBP6, LY6H, FAP, SLC46A3, ST3GAL6, DKK2, SLC44A3, MAGI1, FAS, EGLN3, SEMA4F, USP6, IL13, LCE3B, TUBB2A, HK2, CRELD1, NR1H2, TRIB2, CYFIP2, SH3RF2, SLC35E3, SLCO2A1, FNDC4, HAS1, GMIP, INHBA, FHOD3, SPARC, ITGAV, NOTCH3, THEMIS, SMURF2, BSDC1, GET1, TNFSF4, TSPAN4, RDH10, CDYL2, STC2, B3GNT4, PROS1, DYNC1I1, ANKRD1, NPC1L1, ZHX3, ERLEC1, TMOD3, BAIAP2L1, MYOZ1, SBDS, PIP5KL1, REEP5, SLC35A1, RAB40B, PFKFB4, HSD17B2, ATP2C1, KIRREL3, TYRP1, FSCN2, DOK7, DAP, HSPB8, DAAM1, SLC39A10, PITPNM3, OR56A5, KRT8, NEDD4L, RASA4, STX11, FCHSD2, TMEM41B, SLFN5, TIMP2, KLHL35, SEL1L3, SPTAN1, LPCAT2, AMPD3, SGCB, ARL6IP5, CDKN2A, RHCG, CNNM1, COMP, SH2D3A, SAA2, FAM13B, DUSP6, CPEB2, NFKBIZ, MICAL2, GPR107, PLD3, STX3, OR10A3, RAI14, ABHD12, CLCN5, MINK1, TAPT1, UBTD1, TLR4, HEXB, UBE2E2, FLYWCH1, IGDCC4, MPZL3, TNNT2, NAPB, CUBN, APOD, BCL2L1, SLC45A4, EGLN1, RIT1, NSF, DYNC1LI2, SORBS1, SAT1, SPNS2, ATP11A, LMBRD1, H2BC12, PGM5, CLDN1, TREM1, SLC22A23, LRRFIP1, NTF3, TMEM219, ELMOD1, MRC2, GNAI2, HSPG2, SHROOM4, FBXL2, NDFIP2, MGAT5, SVIL, SDF4, NDEL1, PSTPIP2, MAMDC2, TCF23, SLC2A11, VWCE, GABBR2, LMO7, ATAD1, FAM187B, FAM174A, TOB1, SLC35E1, GPR137B, EPS8L2, NEXN, SLA, DHRS12, SLC35B3, MXD1, PCSK5, LIMS1, TMEM117, WNT9B, RHBDF1, TIAM1, NXPH4, PTPRF, SYNPO2L, SFRP1, ZNF654, TMEM175, TNFSF10, UBASH3B, TG, ANKRA2, BMPER, TNFRSF10D, CTSD, ERMAP, TMEM50A, NME3, TNFRSF21, SPRY3, RSU1, SAMD12, DHDH, HCN2, PIP4K2C, NOS1AP, CYB5D2, RAPH1, ADIPOR1, RHOV, RHOC, ANK2, CLDN16, RIOK3, CGREF1, KLHDC1, INHBB, DCAF6, RASSF7, MAP1LC3A, FRMD3, ZNF69, ACTR10, SHROOM3, HEATR5A, MLLT11, CD163L1, TRIM32, CMKLR2, CYB5R1, ARHGAP9, CREG1, SLC4A9, ZDHHC14, TP53INP1, ZFAND3, SERPINA9, PFKFB2, FNDC1, PLOD2, CMIP, PGRMC2, AR, MAN2B2, TTC13, IL6, SEMA5A, KDM4C, RHD, KCNN2, DDRGK1, SCGB2A1, C5AR1, ARRDC4, EBI3, SPRN, PLXNA3, ACSL5, TCTA, DNAI3, PLXDC2, TLE5, SCG2, TNP2, CTTN, DLL1, LCE2B, DGKA, EVC, GREB1L, TOM1, GALC, PRR5L, C1QTNF7, DYNLT3, ATP6V0A1, CYP2U1, FIBCD1, HNF4A, MGST2, TTC3, UST, CFD, MAFK, ARV1, WDR44, LYNX1, ICAM1, SRD5A1, OXTR, STXBP3, GRK4, MFAP3L, WNT16, ARHGAP5, SFXN3, KCNA10, JAG2, CAMTA2, PTPRU, ANKRD46, NLRP6, PHLDB1, PAPPA, OR10Q1, ACYP2, SMPD1, EPHA2, TMEM150A, MICA, EFNA3, PLA2G4C, IFI30, EDEM3, AHCYL2, LRP10, RRAGC, RRAD, PPFIBP1, PRAF2, PTP4A3, CALCOCO2, GFUS, PLA2G15, PBLD, LGMN, CDC50A, CACNA2D3, OVGP1, MPP2, INPP5A, TBC1D4, HLA-F, SLC38A11, SGTB, SLC49A4, IDS, CFL2, CLCNKA, CLN8, PPFIBP2, RNF13, PRDX4, GPR132, EGF, PDE11A, PSPN, CDNF, AGRN, ST6GALNAC5, PSG9, MMP24, RUNX1, ZER1, SGIP1, EIF5A2, COL10A1, EPHX4, TMEM95, MRGPRX4, MR1, NKX2-5, NPL, OSR2, SNAPC3, ALPK2, NRBP2, SNX25, TSPAN13, LAMC2, DEDD2, VAMP2, CTSZ, PCDHB14, PI3, F8, OTUB2, PPFIA1, SLC39A13, DOCK9, CCND1, CDCP1, INA, ASL, PTGIR, CAPS, EGR2, TUSC3, PTPRM, ULBP2, FKBP1B, AMZ1, YIF1B, ATP7B, RHBDD2, BAD, NEDD9, CACNA1C, PYGB, SAMD10, ITPRIPL2, GPR6, ZNF763, OSBPL3, KLHL3, TMEM59, DUSP23, AGXT, DNER, SLC2A1, RABGAP1L, LCE2D, UFM1, CTTNBP2NL, KLHL36, SESN1, DMRTA1, MAN1B1, PPFIA4, LAMB2, UNC13B, GPR108, TP53INP2, TMEM108, GSTM3, SVEP1, ATL3, ENC1, GPX3, ACOX1, LOX, CDKN1A, CCIN, SLAMF8, RSPO1, GPR146, ARHGEF37, LTBP3, SAMD14, ROR1, CCNDBP1, ECM1, PPP6R2, KCTD20, PLA2R1, GJA5, KRT17, PPME1, ANXA4, BLZF1, CALD1, ACAA1, PTP4A1, COL8A2, DDAH1, DDR1, CCN2, ANGPTL4, TIPE3, GALNT11, KL, DNASE1L1, JPH2, SGPP1, CSF2RB, APH1B, SH3PXD2A, NKIRAS2, PRICKLE2, B4GALT7, RNF19A, WDR41, ZNF264, DHCR7, PXDNL, BTN2A2, ZG16B, FMOD, NT5C2, STX7, HIF1A, NPAS2, PDLIM2, VAMP3, ABLIM1, CLEC4G, MXRA7, TSC22D3, STK38, RGS11, ATP10D, MTSS1, CYBRD1, TSEN34, HINT3, KRTAP4-2, PIK3CA, SLC4A3, ASAH1, LRRC17, ETV5, STYK1, NDFIP1, PCDHB8, SLC33A2, GSN, MAST4, CAMLG, FCGRT, CST9L, RHBDL2, PSAP, RPS6KL1
Column: aging-11-101921-s005.xlsx-GSE59861_3h_EMTAB2086-X1_sets_EMTAB2086_80_vs_30; aging-11-101921-s005.xlsx-GSE59861_6h_EMTAB2086-X1_sets_EMTAB2086_80_vs_30; aging-11-101921-s005.xlsx-GSE59861_12h_EMTAB2086-X1_sets_EMTAB2086_80_vs_30; aging-11-101921-s005.xlsx-GSE59861_24h_EMTAB2086-X1_sets_EMTAB2086_80_vs_30
Caption: According to our GO analysis [39] (**Table S5**)

Genes (179): HEXA, MICAL3, PCDHB9, FGF22, KRT40, ALDOB, BAIAP2, KRTAP5-5, TMC5, SPRR2F, THPO, CA9, ADH1C, SESN1, SYN2, DAPK1, KRT13, OR1A2, SLC36A2, PSG1, EDEM3, L3MBTL4, REEP1, HSF5, EPHA2, KPNA7, ELMOD3, NTHL1, SPN, MTA1, POM121L2, RRP1B, TMEM126B, IL17RE, GADD45A, SOX2, ATP6V0E2, TRDMT1, SDHA, ZFC3H1, OR1L3, NOS3, PDZD11, EPB41L4B, CFAP263, DPPA4, ARHGEF3, IL2RG, ZNF692, WFDC3, KRT17, KRT36, AHCYL2, ERG, ADAMTS19, CES4A, CELA1, MCTP2, IGSF6, MAPK4, RECQL5, KCNN1, COG6, ADAM28, AEN, KRTAP10-9, ATN1, CIDEB, SLC30A8, SMG6, ATF3, AKT2, PRMT8, SPAG6, ABCB5, SOBP, PPP1R1C, TAOK2, PHLDB1, CENPI, ALAS2, RASGRP1, RTKN, SMARCE1, CPNE4, ZNF638, HIC1, GDF15, TMEM161B, POLH, CD93, SYT8, OR2G2, ALOXE3, DAPK2, SESN2, CPSF1, CRHR2, PRKCG, SPDEF, DMRT3, SLC22A7, OTUD7B, TBXAS1, DCUN1D3, SUSD5, PIWIL2, PLXNB3, HNF4A, DCST1, KCNJ3, KLK12, TOB1, SHKBP1, FBXO44, MYO1G, ELAVL1, PCDHA5, LILRA2, PIP, PDLIM5, CDKN1A, OR13C9, TMEM217, AUP1, FXN, BBC3, UGT3A2, PSTK, ZNRF4, PCP4L1, IER5, BTG2, RAPGEFL1, NUDCD3, PIK3R3, LCE1E, EPB41L1, IGF1, ABR, PIK3CG, CILK1, AKAP13, NINJ2, SLC38A7, GCK, PKLR, CNTFR, DSG1, ZFAT, CEP78, SSH1, MAP3K14, ATP2C2, EFNB3, KLK3, TRPC5, TMEM45B, CCL20, TTC21A, CRISPLD2, NDST3, RGS5, RAP2B, PPM1D, KRTAP5-2, FAM43A, HNMT, PITPNM2, SNX18, KLK2, OSM, CBY2, LCA5L, VWA2, ASB10, MST1R, NIPAL2, XIRP1
Column: aging-11-101921-s005.xlsx-GSE59861_3h_EMTAB2086-X1_sets_GSE59861_3h_2Gy; aging-11-101921-s005.xlsx-GSE59861_3h_GSE55118-X1_sets_GSE59861_3h_2Gy
Caption: According to our GO analysis [39] (**Table S5**)

Genes (30): HECTD2, SPEN, FGF22, ADAMTSL1, SASH1, RPH3AL, PHLDB1, NES, SLFN5, ITGA5, DDX17, SUSD5, TOMM40L, CBY2, CXADR, CYP4F3, ASXL1, PPIL2, ELF2, SMARCE1, USP29, SFSWAP, SPATA2, HBD, PLXNB2, TRIO, TCF7L2, HIPK2, GDF15, TMC6
Column: aging-11-101921-s005.xlsx-GSE59861_3h_EMTAB2086-X1_sets_GSE59861_3h_5cGy; aging-11-101921-s005.xlsx-GSE59861_3h_GSE55118-X1_sets_GSE59861_3h_5cGy
Caption: According to our GO analysis [39] (**Table S5**)

Genes (578): TBC1D8B, CHPF, TPBG, TCTA, SLC30A4, COL11A1, TNFRSF10B, DRAM1, NLRP10, PRNP, KCTD4, TLCD5, FNDC3B, LOX, CPEB4, ATP6V0A1, SEMA6D, SYNGR2, IGFBP7, CCL2, SGK1, FBN1, TP53INP1, TG, DRP2, SLC67A1, SLC9A7, ZNF622, DGKA, ANKRD1, CTSO, LPCAT2, MCTP2, SP100, SLC12A4, LOXL4, CDKN2B, IDS, MTSS1, PCDHB8, NFE2L3, EDEM3, PSG1, GATA3, TRAK2, CYP2U1, PCYT1A, ATP10A, TMEM200A, SERINC3, IL6, PCDHB15, GIPC1, SRGN, KRTAP4-2, NAV1, IGDCC4, GBE1, CSGALNACT2, GCNT4, ASCC3, SLC22A5, PITPNM3, TOB1, DUSP6, IFI27L2, ATP13A2, SH3BGRL2, HEXB, VGLL3, DGKI, AHNAK2, BANK1, IFI6, GPR108, FADS3, RASA2, HECW1, CYB5R1, LRRC17, NIPAL3, RHBDF2, PRDX5, RBM24, SAMD12, ITPRIPL2, MLLT11, MYO6, CPEB2, SIL1, RAPH1, KCTD11, COBLL1, DMPK, MACF1, SEMA6A, CAP2, KCNK6, GPR137B, ADAMTSL5, LAMB2, TFAP2A, FAM43A, BAIAP2L1, GFPT1, PCDHB16, FLT1, UNC13B, OPTN, ZNF432, STIM1, ABCB1, CMIP, C5AR1, ZDHHC24, MGLL, LAMP2, PEA15, RFTN1, IL32, GDPD1, NCOA7, DOCK9, RIN2, SGTB, OTUB2, LCE2A, OGFRL1, PMAIP1, SPATA18, TRAK1, AGRN, TIMP3, TRIML2, GOLGB1, IFI30, ZNF654, PGM5, DHRS7, TEX2, ZNF583, CFLAR, NHERF2, ATP11A, BHLHE40, ASAH1, BTN2A2, TSPAN13, LRP10, TNIP1, BPGM, LCE2C, CALD1, LAMA1, CACNA2D1, DNAJB4, VAMP2, PLAT, SERPINE2, LMO7, TSPAN14, SLC35F5, FCGRT, H6PD, DMD, ARHGAP31, ITGAV, RGS9, SERPINA9, H2BC12, BACH1, TNFAIP1, ETHE1, ANKH, ACYP2, OSR2, WDR26, STX12, CFAP251, SCN8A, REEP2, HEATR5A, TGM2, NIPAL2, NEO1, CLDN1, NDFIP2, ABCA2, LAMC2, ZNF264, NRBP2, NBEAL1, DOK1, CITED2, F3, EDA2R, SLC31A2, FBN2, FAM174A, CENPT, PSTPIP2, CMBL, NCOA3, GCNT2, DNAJB9, FAM151B, EPHA2, TMEM156, TAF13, MDM2, SERTAD4, PIK3C3, LRRN3, TRPC1, GDF6, NPAS2, PRDM1, NRG1, FRMD6, SCUBE3, ARHGAP26, TMEM117, EDIL3, KCNN2, CHST11, LIPH, CD109, TBC1D4, PLK3, ADAM19, UBL3, PAG1, NEXN, GRAMD1B, EBI3, PCDHB9, ENC1, TRIM22, PPFIBP2, NEDD9, DYNLT3, PPFIBP1, TGFBR2, PHLDA3, MICA, CAMTA2, RHOQ, CYBRD1, BLOC1S2, ELFN1, SLC7A5, PLOD2, CTSZ, PPP1R3C, BCL2L1, GAS6, MOGS, ARHGAP5, SVIL, PDCD4, PLA2G15, ARSK, MCFD2, TNFSF4, HLA-F, ETNK2, SHC3, ZBTB46, COQ10B, MFAP5, ANGPTL4, HM13, SLC39A13, SHOX2, LIMK2, CLTB, CDYL2, MR1, HIVEP1, ANKRD44, PCDHB11, MINK1, SMURF2, RIOK3, NTF3, TNFSF18, LUZP1, SLC46A3, TTC3, SESN1, AIG1, RAB5A, GK5, SH3RF1, RRM2B, DAP, SLC35B3, INPP5A, SERINC2, PRDX6, CDKN1A, TRPM4, USP53, LGR4, SHANK1, P4HA2, CCND2, POLD4, KIT, NCF2, PLEKHA1, HIVEP2, LNPEP, KIRREL3, PSG3, CASS4, OSTM1, ACTBL2, P4HA1, GSN, SEMA5A, TIAM1, PORCN, CYBA, TPM1, CADM3, SLC33A2, CCDC81, SGMS2, NAPB, ADAMTS12, SLC25A20, MRAS, CMPK1, FGD4, TFEB, IGF2R, UFM1, CD46, FOXE1, ITPR2, GSTM3, PTGIR, PCDHB13, EPHX4, WNT5A, SLC2A14, CD63, ZMAT3, RNF144B, EXTL1, GALNT10, CCIN, INA, WDR41, ABL2, TMEM217, EVI5, WNT5B, NOTCH3, CREB3, BBS2, CFL2, STK10, CCN2, NADSYN1, COL8A1, SFXN3, SLC2A13, NAALADL2, TMEM106A, KRTAP4-4, CALCOCO1, CCN1, SLC39A6, KLHL36, FRY, RPS27L, MFAP2, TRPV2, MPZL1, MAST4, PLAAT3, SH3TC2, CHIC2, HECW2, TMEM154, UCHL1, PLCB4, SLC20A2, SERPINB8, MFSD1, OSBPL3, SLC1A1, RIGI, PSG2, CYFIP2, DSP, MSRB3, ITGB5, CHRNA1, SERPINE1, HINT3, HDAC9, STXBP6, BLCAP, EDN1, L1CAM, ULBP1, OR5B21, PPM1K, TRPC4, WIPI1, CXCL10, ANGPT1, ACTR10, DNASE1L1, ATP6AP2, FBXL2, SPOCK1, FSTL3, LRRFIP1, GALNT5, BLZF1, PDCD1LG2, NMNAT2, NOX4, QPCT, PDLIM5, WNT16, SAT1, HK2, APBB2, KDELR3, MAMDC2, SCD5, ARRDC1, PIK3IP1, ZNFX1, GDF15, SRPX2, NFKBIZ, EPS8L2, HSD17B14, FAR2, CCND1, ASAP2, TNFRSF10D, GADD45A, SLC17A5, FAS, CPPED1, ANO10, NDUFA1, NPDC1, ERRFI1, CTBS, CD9, TBC1D2, PTGFR, SAMD9L, RDH10, ANXA4, IDUA, C7, DDR2, HHAT, PCDHB10, PLA2G4C, TM6SF2, FCHSD2, MXD1, CNIH3, TCP11L1, OPHN1, ANKRA2, GSTO1, TMEM150A, ANKRD42, NEDD4L, GYS1, COPZ2, SLC41A2, BTRC, OSTC, PCDHB14, FMOD, NFAT5, CDK6, NTM, ETV5, NDEL1, CLDN16, KCNH1, STX3, FZD6, REN, FNDC4, SAMD4A, HCN2, TUBB2A, THY1, LAMC1, CLN8, LPXN, PLXNA3, BTG2, SH3GLB1, RSPH3, SPTAN1, SHROOM3, SPARC, KCTD16, RGS5, MAN2A1, SETD7, RAI14, SEMA3C, NEGR1, TMEM131, STX4, SH3PXD2A, STARD4, RAB11FIP5, ECM1, ATP9A, MGAT5, ICAM4, INHBB, TPRG1L, RECK, LTBP1, FABP3, MXRA5, DNAJC6, FMN1, XDH, GPR155, RASGRP1, MAFF, CST3, SLC33A1, SLC22A4, PTPN13, TSPAN9, ICAM5, ERLEC1, RNF150, RIT1, ZFHX2, SGIP1, ERP44, B4GALNT1, FHOD3, PPP2R5B, CDH13, CNNM1, RHOC, SLC36A1, PURA, CERCAM, COG6, EGR2, CLN5, FAP, MAN1B1, TMEM9B, QPRT, DUSP3, PAMR1, VAT1, LYSMD3, YPEL2, EXPH5, LCE2B, DNAI3, ELAPOR1, SEC14L1
Column: aging-11-101921-s005.xlsx-GSE59861_3h_EMTAB2086-X2_sets_EMTAB2086_70_vs_30_EMTAB2086_80_vs_30; aging-11-101921-s005.xlsx-GSE59861_6h_EMTAB2086-X2_sets_EMTAB2086_70_vs_30_EMTAB2086_80_vs_30; aging-11-101921-s005.xlsx-GSE59861_12h_EMTAB2086-X2_sets_EMTAB2086_70_vs_30_EMTAB2086_80_vs_30; aging-11-101921-s005.xlsx-GSE59861_24h_EMTAB2086-X2_sets_EMTAB2086_70_vs_30_EMTAB2086_80_vs_30
Caption: According to our GO analysis [39] (**Table S5**)

Genes (20): EDEM3, ZFC3H1, TOB1, FAM43A, EPHA2, SESN1, COG6, NIPAL2, GDF15, BTG2, TMEM217, PCDHB9, RASGRP1, PSG1, PDLIM5, GADD45A, RGS5, SESN2, MCTP2, CDKN1A
Column: aging-11-101921-s005.xlsx-GSE59861_3h_EMTAB2086-X2_sets_EMTAB2086_70_vs_30_GSE59861_3h_2Gy
Caption: According to our GO analysis [39] (**Table S5**)

Genes (31): CFAP263, COG6, DCUN1D3, TMEM217, PLXNB3, FAM43A, MCTP2, TOB1, OSM, EPHA2, PSG1, SLC38A7, PHLDB1, EPB41L1, PDLIM5, GADD45A, GDF15, CES4A, BTG2, CDKN1A, NIPAL2, AHCYL2, TAOK2, RGS5, EDEM3, SESN1, POLH, PCDHB9, HNF4A, RASGRP1, KRT17
Column: aging-11-101921-s005.xlsx-GSE59861_3h_EMTAB2086-X2_sets_EMTAB2086_80_vs_30_GSE59861_3h_2Gy
Caption: According to our GO analysis [39] (**Table S5**)

Genes (6): SLFN5, CXADR, TMC6, GDF15, PHLDB1, SASH1
Column: aging-11-101921-s005.xlsx-GSE59861_3h_EMTAB2086-X2_sets_EMTAB2086_80_vs_30_GSE59861_3h_5cGy
Caption: According to our GO analysis [39] (**Table S5**)

Genes (6): SUSD5, GDF15, PHLDB1, CBY2, FGF22, SMARCE1
Column: aging-11-101921-s005.xlsx-GSE59861_3h_EMTAB2086-X2_sets_GSE59861_3h_2Gy_GSE59861_3h_5cGy; aging-11-101921-s005.xlsx-GSE59861_3h_GSE55118-X2_sets_GSE59861_3h_2Gy_GSE59861_3h_5cGy
Caption: According to our GO analysis [39] (**Table S5**)

Genes (18): PCDHB9, EPHA2, RGS5, TOB1, NIPAL2, CDKN1A, RASGRP1, FAM43A, PSG1, MCTP2, BTG2, EDEM3, GADD45A, COG6, PDLIM5, SESN1, TMEM217, GDF15
Column: aging-11-101921-s005.xlsx-GSE59861_3h_EMTAB2086-X3_sets_EMTAB2086_70_vs_30_EMTAB2086_80_vs_30_GSE59861_3h_2Gy
Caption: According to our GO analysis [39] (**Table S5**)

Genes (256): ELAPOR2, NETO1, SLC23A3, CHRNB3, ABHD13, SCGB3A1, TFF2, MTHFD2L, SFMBT1, HMGB2, HAUS6, TTC9B, LCNL1, MERTK, MBOAT1, RGL3, PLK2, ZNF367, EIF2AK3, PTPN3, PHLDB2, MDGA2, ZC3H12D, HIP1R, LCE3D, KLF16, UBA2, CLCN1, CALML4, URB2, TSFM, NUP42, USP1, NRIP3, MARK1, RRN3, DEK, ABHD5, HERC3, ZDHHC5, BBS7, PACRGL, MIX23, H2AZ2, KIAA0040, DEFB129, BHLHE23, KIAA0232, THBS3, MFNG, CDK10, ZC3H13, PAX7, PCMT1, CCT5, RAB18, KIF21B, TAOK3, SYTL1, CLDN16, WDR38, ZYG11A, UBE2B, SHISA7, POLD3, TDRD10, ANKRD33, PKLR, ZNF680, PPP6R2, ZNF560, SERAC1, TFAM, SCOC, LY86, FER1L5, TH, ATP2B3, CDH3, FGFR3, ASTL, KRTAP10-9, TM4SF5, ZNF365, PPAT, TOPBP1, SMC5, MYEOV, XPO1, VAV2, ACTRT2, COMMD6, LMO1, OLFM1, FAM124A, SLC32A1, WNT1, SPNS3, ZSCAN1, PRPS2, HCRTR1, KRTAP3-1, LRRC27, TCF23, LYSMD3, SMCR8, DCAF12L2, FRMD3, H1-8, SMC3, ATXN1, AGXT, RAMP3, GABRA3, WNT4, HSPH1, TANK, IL18BP, FAM3C, BCOR, TFDP1, LCK, ABCB10, TRPM7, TUBGCP3, SACK1E, DBF4B, FEZ2, NQO1, ST8SIA3, MYADML2, FOXD1, FAABTP, PCDH1, ABCE1, HNF1B, MAPK12, RBM6, ARL6IP6, GNL2, SLCO2A1, PODXL, FGF1, VWA2, SPRR3, RETN, ZNF205, CD300A, DYNLT4, AP1M2, TGFBR1, ATP8B3, LMNB1, PLLP, CLDN3, SLC14A2, SLC6A5, FMN2, FOLR2, LYPLA1, MFSD6, SSH1, STAG1, GLB1L3, TTLL9, FAM120C, GBGT1, CD8B, KLF5, SLC2A1, KIF21A, JAK3, VPREB3, KRT32, AJAP1, RAVER1, GPSM3, OPN3, OTUD6A, ACTR3C, MRS2, JARID2, PTMA, EFNA1, OR4D11, SLC17A3, LCE3C, APIP, ERI2, RASA2, LRRC42, GNG8, OXSR1, CXCL5, KRTAP10-10, CANX, PTGES3, CHST4, SUSD5, TMPRSS6, HES6, PRSS22, MTMR14, RFWD3, CRYGD, CD163, RCC2, AQP8, LONRF3, MUSK, PTPN6, ZIC4, PIGW, FAM81A, ACADM, AMPD3, GPR137C, SACM1L, DNA2, KLK3, WDFY4, TSN, ZNF479, OR3A3, TACR2, ANO10, OR7C2, PHLDA1, SLC30A3, FCN3, TRMT6, ALOX15B, PCDHB13, LCE3B, CAPZA2, CAV3, CCDC82, ACER2, ARHGAP33, SFI1, SLC35A3, TMEM87B, ALS2CL, UBXN4, OR10C1, LENG8, PAXIP1, PARP1, AIF1L, PI4K2B, MPRIP, RHOA, DPRX, LTA, KIF1C, PER3
Column: aging-11-101921-s005.xlsx-GSE59861_3h_GSE55118-X1_sets_GSE55118_middle_vs_young; aging-11-101921-s005.xlsx-GSE59861_6h_GSE55118-X1_sets_GSE55118_middle_vs_young; aging-11-101921-s005.xlsx-GSE59861_12h_GSE55118-X1_sets_GSE55118_middle_vs_young; aging-11-101921-s005.xlsx-GSE59861_24h_GSE55118-X1_sets_GSE55118_middle_vs_young
Caption: According to our GO analysis [39] (**Table S5**)

Paper: PMC6520014 (part 1 of 5)
